Paper: PMC10079111
Source: Rummagene, which extracts columns of genes from supplementary tables. Genes are given as human symbols even where the study used another organism, and not in the table's order.

Column: pone.0279049.s003.docx-0-Sample_Name
Caption: passed chimeric filtering. The numbers of reads filtered, merged and non-chimeric are indicated in **S2 Table**  16S amplicon statistics in the DADA2 pipeline.(DOCX)  Click here for additional data file
Genes (19): PSMD1, RPS18, RPS5, RPS28, RPS20, HTR1E, RPS24, RPS15, RPS29, RPS23, RPS13, RPS25, FAU, RPS16, RPS19, RPS27, RPS26, RPS21, RPS17
